Gene lists read by software from the paper's tables and supplementary files (Rummagene). Names were converted to human gene symbols, whatever the organism studied; row order is not kept.

Genes (13): CCL2, CCL21, CCL5, CCL1, CCL27, CXCR2, CXCL1, CCL20, CXCR4, CCR10, CXCL12, CXCL10, CX3CL1
Column: fimmu-10-00518.nxml--CHEMOKINE_LIGANDS_EXPRESSED_BY_LECs
Caption: both be the source of the chemokines, express the receptors, or both (Figure 1; **Table 1**)  Chemokine-mediated cellular interactions with LECsReceptorCCR7CCR10CXCR3CCR6CXCR4CXCR2CCR2CX3CR1CCR5CCR8Ligand/sCCL27CCL28CXCL12CXCL5CXCL1CXCL8Ligand/saCCL2, CCL5, CCL7, CCL11, CCL13, CCL14, CCL17, CXCL1, CXCL2, CXCL3, CXCL5, CXCL6, CXCL7, CXCL8, CXCL11CCL2, CCL3, CCL3L1, CCL4, CCL4L1, CCL5, CCL7, CCL8, CCL11, CCL12, CCL13, CCL14, CCL17, CCL22, CCL23, CCL24CXCL11, CXCL12AdrenomedullinCCL19CCL21CCL25, CXCL13

Genes (18): CXCR4, CX3CR1, CCL28, CCR8, CCR5, CXCL1, CCR2, CCR7, CCL21, CXCL5, CXCR2, CCR6, CXCL8, CXCL12, CCL27, CCR10, CXCR3, CCL19
Column: fimmu-10-00518.nxml--Unnamed_1

Paper: PMC6499173
